Paper: PMC7532639
Gene lists read by software from the paper's tables and supplementary files (Rummagene). Names were converted to human gene symbols, whatever the organism studied; row order is not kept.

Column: 12974_2020_1961_MOESM1_ESM.docx-0-Nearest_gene
Caption: genome-wide significance (P < 5 × 10−8) from this GWASs as genetic instruments (Table **S1**)  Additional file 1: Figure S1. Odds ratio for association of genetically predicted gut microbiota with neuropsychological diseases. Table S1. Characteristics of selected SNPs for core gut microbiota. Table S2. Characteristics of selected SNPs for gut metabolites. Table S3. Characteristics of selected SNPs for neuropsychological diseases. Table S4. Description of the diagnostic assessment for neuropsychological diseases. Table S5. Associations between genetically predicted gut microbiota and neuropsychological diseases in sensitivity analyses. Table S6. Associations between genetically predicted gut microbiota and neuropsychological diseases in a leave-one-out approach. Table S7. Associations between genetically predicted metabolites and neuropsychological diseases using IVW method. Table S8. MR Power calculation for detecting significant (P < 7.6 × 10-4) causal effect (OR = 1.2) of gut microbiome on the risk of AD, MDD, and SCZ. Table S9. Effect estimates for association of genetically predicted neuropsychological diseases with gut microbiota using four Mendelian randomization methods
Genes (29): SIPA1L3, AKAP3, HS6ST1, SHROOM3, TMCO5A, NAPG, BNIP3, CD180, SLC22A13, SPRY4, CNTN6, SLC35F4, COL22A1, RAP2A, INKA2, FLNB, TOX3, HS6ST2, ABCA13, SIX6, PRMT8, FBLIM1, BNIP2, TMEM252, KRTAP8-1, DRD5, TGS1, NRDE2, SLC9A2

Column: 12974_2020_1961_MOESM1_ESM.docx-0-Genes_in_locus
Genes (12): FLNB, KRTAP8-1, HNF4A, COL22A1, SIPA1L3, FBLIM1, NRDE2, ABCA13, INKA2, SHROOM3, SLC9A2, ARMH4

Column: 12974_2020_1961_MOESM1_ESM.docx-1-Closest_genec
Genes (60): TMEM87B, DYNLT2, ZC2HC1A, NKX3-2, ALDH4A1, POLR1F, PDCD5, SLC16A10, RSU1, PPRC1, MSGN1, SPC25, CCDC6, CD209, FSHB, FCRL6, IFT54, IFI44, TNC, UCHL3, SLC35D2, ARL8B, ARV1, RXRG, TMEM176A, IGFBP5, HNMT, SRBD1, ARSB, NIPSNAP3A, PCMTD1, NRG3, ZMAT3, RAP2B, RPUSD4, IZUMO4, BTBD16, MEX3C, IKZF2, DLK1, FGFR3, DCDC1, PSAT1, BTG1, ZFPM2, OR11L1, MNX1, IGF2BP2, CLEC1A, SLC16A9, RNASEH2B, ANGPT2, ALDH1B1, INTS13, DMXL1, MAP1LC3B, WWOX, MRPS9, PLCB1, TFAM

Column: 12974_2020_1961_MOESM1_ESM.docx-2-Closest_genec
Genes (55): CR1, FERMT2, CD2AP, MS4A6A, CACNA1C, PICALM, NEGR1, MAD1L1, LRFN5, MEF2C, RAB27B, SLC30A9, ENOX1, PMFBP1, TENM2, VRK2, RSRC1, ZEB2, L3MBTL2, CLU, INPP5D, DCC, SORCS3, CACNB2, CRYBA1, MAU2, SORL1, ZCWPW1, OLFM4, EPHA1, RERE, SDCCAG8, SLCO6A1, DENND1B, TMEM106B, ASTN2, DSG2, SYNE2, ITIH3, PUM3, RBFOX1, BAG5, QPCT, ABCA7, TCF4, FTCDNL1, NME8, PTK2B, TSNARE1, CELF1, DENND1A, SHISA9, BIN1, CASS4, FAXC
